Gene lists read by software from the paper's tables and supplementary files (Rummagene). Names were converted to human gene symbols, whatever the organism studied; row order is not kept.

Genes (6): TRPM6, ATP2B1, SHROOM3, MECOM, DCDC1, MUC1
Column: Table_1.xlsx-ST1-Unnamed_3
Caption: was excluded due to strong LD. Six SNPs were finally used as instrumental variables (**Supplementary Table 1**)  Click here for additional data file

Paper: PMC8681341
